Paper: PMC5839215
Gene lists read by software from the paper's tables and supplementary files (Rummagene). Names were converted to human gene symbols, whatever the organism studied; row order is not kept.

Column: CRE2-2-208-s001.xls-MMP8_adjusted-Gene; CRE2-2-208-s001.xls-MMP8_unadjusted-Gene; CRE2-2-208-s001.xls-PPD1_adjusted-Gene; CRE2-2-208-s001.xls-PPD1_unadjusted-Gene; CRE2-2-208-s001.xls-PPD2_adjusted-Gene; and 9 more
Caption: Table S1 Supporting info item  Click here for additional data file
Genes (22): CD28, DDX39B, ELANE, FCGR2A, IL10, IL1A, IL1B, IL1RN, IL6, LTA, MMP13, MMP2, MMP3, MMP8, MMP9, MPO, NCR3, NFKBIL1, SOD2, SYN1, TLR4, TNF
